Paper: PMC12134901
Source: Rummagene, which extracts columns of genes from supplementary tables. Genes are given as human symbols even where the study used another organism, and not in the table's order.

Column: fchem-13-1579923.nxml-TABLE_5-Group; fchem-13-1579923.nxml-TABLE_6-Group
Genes (7): BAG6 C6orf47 CLIC1 GPANK1 MSH5 OCA2 PRB3

Column: DataSheet1.docx-2-Multiple_Comparisons_1; DataSheet1.docx-2-Multiple_Comparisons_2
Genes (6): BAG6 C6orf47 CLIC1 GPANK1 MSH5 PRB3
